Paper: PMC7180807
Gene lists read by software from the paper's tables and supplementary files (Rummagene). Names were converted to human gene symbols, whatever the organism studied; row order is not kept.

Column: sensors-20-01861.nxml--Layer
Caption: backbone network with seven convolution layers and four MP layers [19]. As shown in **Table 1**  YOLO-LITE architectureC1MPC2C3C4C5C6C7The region
Genes (7): C2 C3 C4A C5 C6 C7 PPP1CB
